Gene lists read by software from the paper's tables and supplementary files (Rummagene). Names were converted to human gene symbols, whatever the organism studied; row order is not kept.

Genes (11): ACTB ARHGAP21 CKAP2 FGFR3 GADD45B ODF2 PARM1 RND1 SYNM TP53INP1 ZMYM6
Column: fonc-14-1323422.nxml-Table_2-GENE

Genes (5): CASP8AP2 FAS MDM4 TP53 TP73
Column: fonc-14-1323422.nxml-Table_3-GENE

Genes (5): AKR1A1 CMPK1 DCK NQO1 SLC29A1
Column: fonc-14-1323422.nxml-Table_4-Protein; fonc-14-1323422.nxml-Table_5-Protein

Paper: PMC10926022
